Paper: PMC10110593
Source: Rummagene, which extracts columns of genes from supplementary tables. Genes are given as human symbols even where the study used another organism, and not in the table's order.

Column: 41467_2023_37167_MOESM11_ESM.xlsx-S4d-Unnamed_0; 41467_2023_37167_MOESM11_ESM.xlsx-S10a-Unnamed_0
Genes (6): FUT1, MPP1, MPP2, MPP3, MPP4, PALS1
